Paper: PMC6771106 (part 2 of 2)
Source: Rummagene, which extracts columns of genes from supplementary tables. Genes are given as human symbols even where the study used another organism, and not in the table's order.

Column: 13104_2019_4671_MOESM9_ESM.xlsx-Transcript_connections-Transcript_name
Genes (348): FAM241A, MLXIP, HES1, GDF15, ZNF732, VCAN, OTX2, KLF6, GATA5, CACNA1D, TESK2, STRIP2, TBX3, OAS3, DOCK4, TMTC1, GNB3, MYO7A, BAMBI, OAS1, MMP15, SLC7A5, FOXQ1, PCMTD2, ANK3, NOG, SMPD3, ENDOD1, MAPK7, ACKR3, LGR4, NRG2, RAX, ZFP14, PHEX, SSH3, SLC26A6, RAPGEF4, CHSY1, TXNIP, LRRC1, SLC25A32, CXCL3, PLAGL1, BMP6, SLC39A14, TGFB3, CLDN1, ARHGEF3, IL1A, ID2, WNT2B, CDH4, IRAK2, HSP90AA1, SLC25A27, THBS2, ARRDC3, PIAS2, IL20RB, PPP1R15A, CAMK1G, IFIT3, SPHK1, FZD4, SOX4, ALDH1A2, LDLR, GTPBP2, HMGCS1, FSHR, RORA, SPRY1, TIMP3, PLPP3, MARK1, NOX4, CROT, IQGAP2, DUSP6, PACSIN1, HSPA4L, MFF, OAS2, FPGT-TNNI3K, DUSP1, RAPH1, JUND, EFNA3, BST2, BACH2, PTPN6, OASL, TRIM25, BMP4, TMEM86A, PCDH7, CRISPLD1, ITGB3, ASB9, KBTBD8, KCNB1, HELZ2, XPOT, DUSP19, PAG1, FLRT3, PIK3R3, SLITRK5, FEM1C, IRF1, PTPRZ1, SFRP4, ZNF778, SOWAHC, PARD6B, ABCA1, ADAMTS1, HEY1, RIGI, SRGAP1, CNR1, EPHA3, NAMPT, TENT4A, PDK4, SPRY2, MSX1, ARL4A, MAP3K5, KLHL31, ADGRL2, EXOSC6, SPRY4, IL6R, RSKR, CAMK4, PCDHA12, VEGFA, LZTS3, HSPH1, PCDH18, ZNF467, DUSP4, ETS1, RAB39B, CSRNP3, PCDH17, SLC4A4, KLF4, CDKN1B, ZNF697, OR51E2, ZBTB21, HBEGF, HSPA5, CA1, ERBB4, SYT11, EIF4EBP1, PPP2R5B, MEIS1, PDGFRB, ZNF233, MARCKS, FGFR1, NR2F1, MAP2K6, ZBTB10, RND3, DIRAS3, MAN1A1, JUP, IL12RB2, PTPDC1, UBASH3B, ZSWIM5, PCDH9, PRKCH, ARL9, CXCR4, GJA1, DYRK3, MITF, DNAJC22, TIAM1, FAXDC2, IL32, PIK3C2B, ISG15, TBC1D2, GLCCI1, CHI3L1, NUP58, ZFP92, RASD2, FGF9, NIM1K, NREP, LRRK2, CCL2, IL7R, STAT1, IL4R, FRMD4B, GLI1, DSC1, SESN3, CAT, SH3PXD2A, CREB5, EGR1, HSPA6, PRKAR2B, H3C13, POLR2A, ATF3, DDIT3, MAP1LC3B, IL1RAP, IL1RN, FOSB, BIRC3, FOXS1, TRIB3, ANGPTL4, SAMD4A, IL11, CXCL8, NR6A1, SHC3, ARID3A, HRK, MXD1, GLS, SCTR, SLC7A11, PCDHB2, ONECUT2, TRAF1, CDH18, SLC45A2, NPR3, SLITRK4, CBL, TNFRSF9, BCL11B, ARL4D, ARID5B, TNFRSF10A, ITGA10, IGFBP5, TRAF5, OSMR, MEGF9, DKK1, GLIS1, MAPK13, ASB14, EPHB1, ITGB6, MAP3K9, ADCY1, HMCN1, HLF, PLXDC2, ID4, PIP5K1B, MAOB, CDH6, TLR1, KDR, CAPS, PBX3, FZD2, CASP6, HSPA9, KLHL23, CXXC5, GTF2A1, RELB, ALOX5AP, ACACB, CYP1A1, XBP1, TRIB2, CALHM5, STK40, ANKRD45, DOK5, ZNF584, PBX1, AFDN, ZNF470, ZNF491, GRHL1, FAT4, GRM1, PTPRN, TIGD2, DUSP5, PDGFD, RGS7BP, ADCYAP1, MEF2C, SMAD6, KCNMB4, ZNF214, DEPP1, TGFA, BMF, NFKBIE, CRB2, TEC, ENPP2, SGIP1, DTX4, GNRH1, LRRK1, DYNLL1, CAV1, ZNF223, KIAA1549L, FOSL1, IL21R, ETV4, RASL11B, STAT5A, CAMK2A, CXCL14, KCNMB2, GOLGA8A, ST6GAL2, PPP2R2B, PRKCE, KSR1, ZNF26, HOMER1, DIO2, BAHCC1, PCDHB15, GUCY1B1, HERC5, FGF18, NUAK2, AR, TNFAIP3, ARL14

Column: 13104_2019_4671_MOESM5_ESM.xlsx-miRDB-Gene_Symbol
Caption: Putative target genes in EBOV-infected human RPE cells were predicted from the 1**5**  Additional file 5. List of predicted miRNA targets from Diana microT, miRDB and TargetScan databases
Genes (1537): EML4, ZNF202, SHANK2, TGFBR1, GARRE1, HNF4G, KIF26B, OSBPL6, ENSA, AJAP1, AQP4, SORT1, MTMR12, CSMD1, RNF150, SLC17A8, IGSF8, KCTD9, RAB11FIP3, GDAP2, DENND4A, WDR20, HMG20A, PLEKHA5, TXNL1, NEXMIF, EIF4G2, SLC4A10, ANKRD30A, TMPO, MAP7, TRMT10A, HMCN1, PPM1K, KIRREL1, PCDHA5, MINAR1, NFIC, COL3A1, DNAJB12, TNFRSF21, KLF3, EML6, CLDN11, WNT11, GAD1, MS4A2, KDSR, ELF2, MLLT3, APPL1, VEGFA, GAPVD1, MEX3C, TOP1, RPRD1B, MAPK8, KDM3B, METAP1, SPRY2, PRTG, COL5A1, VCAN, TAF5, WNT3, MBLAC2, AEBP2, ITPR2, JCAD, PTGER4, AMMECR1, ETV6, LOX, IKZF5, ADAMTS2, ARRDC3, RNF44, PNMA1, CCNYL1, OSBPL11, ZFHX4, DDX55, SLC45A4, F9, RUNX1T1, DNAJC3, ZKSCAN1, LATS1, TRIM63, ITPR1, CHKA, DOCK3, AP1S1, HYCC2, PRKG1, CREG2, TLK1, PDE4B, BSDC1, RNF180, CEP97, ATRX, CLASP2, CDKN1B, CDCA7L, BMP2, TNRC18, SEC23A, IL1RAP, ACTR10, ELMO2, C5orf22, GPR82, BMF, SPIRE2, SLIT2, STARD3NL, RERE, SERPINE1, COL4A4, SAV1, ZFHX3, RORA, GAN, EIF4E2, PRAG1, PPP1R13B, SEC14L1, PPP1R1A, BRD4, TMED5, BRWD3, ELOC, SNX7, PIK3R1, LRRC31, PDE10A, ZEB1, CEMIP, SUCNR1, SULT1E1, MYCN, ATOSA, FLRT3, GFPT2, CLDN12, FBXO4, AHCYL2, PXDN, OSBP2, VASH1, SYPL2, MBTD1, HHIP, GIMAP7, C19orf44, SYT1, PAFAH1B2, FRMPD3, ARPC5, ZBTB34, GABPA, OR51E2, ZNF280D, CA2, CALHM5, MIGA1, TAB2, ASF1A, NEFM, AHNAK, CREBRF, SOCS5, GID8, ERGIC2, MFAP5, ZBTB7A, DSC2, DENND6A, TBL1XR1, SGIP1, STK26, TSLIG2, TRAF4, ENO1, ERC2, CACNB2, CNOT8, NPAS3, YWHAH, ZNF281, UNK, BLMH, BAG1, LRRC59, RAI14, DGKH, PLPP3, C2orf78, MOCS2, LAMC1, FGF12, DNAJC6, FOXN3, ANKRD29, IFI30, CUL3, RBX1, ARIH1, COL7A1, CDON, BACH2, MOB1B, SLC12A5, MGAT4A, IRF2BP2, GNAI1, RANBP10, TTC39A, SHOX2, G3BP2, ZNF804A, LARP4B, ZDBF2, DHX36, CELF1, PCMTD1, HCFC2, ANP32E, COL4A5, CLINT1, FBXO42, SLC35E3, MAN2A1, INHBC, ZC3H4, ANKRD33B, EDIL3, EPHA7, UBLCP1, RMND5A, UBTF, CXXC5, ABHD2, ELN, FLI1, HS6ST2, RPS6KA6, UBR5, RGL1, ZNF518B, LARP1, ZNF512B, THAP12, SLC25A25, BNIP3L, NFIA, RBM7, SEMA3F, ANKRD12, ERI2, USP28, SLC38A2, ATF7, CRY1, GTPBP2, SLC24A3, VPS13C, C2orf69, SLC24A2, IKZF2, CRISPLD1, PRR14L, VPS37C, QSER1, ZBTB11, WDR17, CCNA2, NTRK2, PLCB4, DMC1, CERS2, FBXO9, OTUD7B, LRCH1, ATXN3, NCEH1, DCDC2, KLHL8, UBE2Z, TPTE2, PRKRA, SPPL3, PABIR2, CAV2, CHM, TRIM5, PIK3CG, ADAMTSL1, HBS1L, SLC4A4, DNAJB9, ARHGAP20, ETNK1, PPP1R2, PAIP2, GLCE, GXYLT1, COL25A1, FBXO28, PWWP2A, CYB561D1, PDXDC1, WSB1, CYP4F11, KLF7, CNN3, RAP1A, CENPN, TMEM245, PRDM1, ZFP36, SPATA2, FEM1C, PPP1R12A, CASK, SLITRK4, TFEC, PCDHA2, CDCA7, FKBP5, PRRG1, ESCO2, ZDHHC17, TPP2, ADAMTS9, ZPLD1, COG3, MLXIP, USP6NL, TRIM13, ZNF529, LZTS3, SNX1, USP34, ZNF839, VENTX, PRRC2C, ARHGEF11, IGF1, MEST, DUSP10, PCBP2, SSBP2, IREB2, CUL2, MED19, CPSF6, TMTC3, ERBIN, SCN8A, C21orf91, NPTN, NMU, MMS22L, WWP2, DCUN1D1, CNTN1, RPS6KB1, PTBP3, LARP4, ITPKC, HSPA9, CD44, LEMD3, IGFBP1, COL19A1, HRK, SHROOM2, UBXN2B, FOXP2, PAK2, RAPGEF6, KPNA4, OGN, C5orf24, SCUBE1, STXBP4, KCNMA1, APOA2, SMAD2, SYNJ1, ZFC3H1, MXI1, SEPHS1, ATAD2B, KLF5, CROT, PLXDC2, ALAD, DDX17, AGO1, POU4F2, EFHD1, MAP3K12, SEC23IP, FGFR2, IRX2, SPPL2B, RNF20, VAMP4, KLHL28, EDA, NPY5R, SCOC, TJP1, XPOT, RBM39, ABCA1, PHOSPHO2-KLHL23, NAA30, ZNF117, VEZF1, FBXW7, PCF11, CNIH4, GRIP1, MIA3, CBLN4, ZFP36L1, ELOVL4, SNCA, KLF6, LAMP2, ZFYVE1, NLK, TMEM229A, PCDHAC2, PLEKHA1, TFEB, NAT8, MAGI3, MPP1, WDR47, NSMF, ZNF28, TRIM33, DTX4, CASP7, SEC24C, SEMA6D, GPR180, EIF4G1, CHSY3, PHTF2, SPRY3, OXR1, NLRP8, ZNF616, DDX18, DNAJC30, RELA, UBR3, PRIMA1, MAP3K2, STAT5B, PHEX, TMF1, PMP22, HNRNPUL2, COL22A1, CCSAP, HADHB, ZNF395, NSD2, AUH, PIKFYVE, RAB39B, SAMD12, CSNK1G3, PCDHA4, BLTP1, ACTN4, SNX10, TRDN, RBMS3, STX7, SLC7A2, CCNG1, NKAIN2, SUB1, FERMT2, ZNF208, JMY, LPCAT4, RAB11FIP2, ARFIP1, CCDC120, ATP6V1E1, PDS5B, KIF3C, CAB39, GRHL1, PPP1R37, C1QTNF9, LDLR, HERPUD2, RRAS2, RHPN2, LHFPL2, DYNC1I2, ADAMTS18, RBPMS, THAP1, FBXO32, IFNAR1, CASKIN1, TBC1D15, CCNH, SSTR1, TOP2B, FOXN2, RAF1, ARHGAP6, GPBP1L1, IARS2, COL15A1, PCDHAC1, ABCC5, SLITRK5, KIT, GABRB2, KBTBD8, SLC18A2, SCPEP1, HLF, COX16, PCDHA7, ARID4B, WDR33, CST3, ZNF423, BCL11A, NAP1L5, VPS26A, GXYLT2, PELI1, MIS18A, STK4, BTG2, COL1A2, NIPBL, UTP23, CLCN4, MTF1, ECHDC1, WNK1, DAPK1, MSR1, FBXO33, WDR72, RB1, PEX11A, KCNN2, COL2A1, ZEB2, C6orf62, TNKS2, STC1, VKORC1L1, NEUROD1, TMEM33, PLBD1, ZBTB18, SPART, TOB1, DNM3, JAKMIP2, IPPK, SLX4, SPIRE1, MID2, PRKAA2, SPRY4, CCR2, FMR1, PHF19, RAB23, INTU, DPY19L1, TMTC1, IQSEC1, HBP1, TPH2, PTAR1, SPEN, IL6R, DNMT3B, REPS2, MKX, CEP68, MAPK1IP1L, DOLPP1, CAPN5, RTN4RL1, KATNBL1, PSD3, RC3H2, ZBTB24, YPEL2, CTCF, DIP2C, PCDHGA7, KANK1, HOXB5, LPAR1, CACNA1D, NPY2R, CACNA1G, FGD4, HNRNPUL1, ELOVL6, ZMYM2, MOAP1, PGM2, ARF4, COL5A2, ARHGEF7, DGKD, SHOC2, CGGBP1, CREBZF, DNAJC27, URI1, MAT2B, CHSY1, KMT5C, MAN1A1, USP45, PMEPA1, DTWD2, AP1AR, TET3, PLEKHM3, PARP1, GLCCI1, CNTN5, FBXL20, ADAM10, CAMTA1, RPRD2, BBS7, UBE2R2, SVIL, DOCK9, MEIOC, STRIP2, HTR1F, DYNC1LI1, PALLD, CXCL5, AKAP8, MED4, DENR, AKAP11, C5orf15, MYCBP2, TGFBR2, FBXO8, ZHX1, ANKIB1, DUSP5, COBLL1, SOX6, ZFYVE21, SIK3, DNAJB14, ARHGAP29, RAB38, LBR, TERF2IP, PTPRD, HOOK1, CD69, MYCT1, SPSB4, KLF4, SNRPF, KMT5A, TMEM263, EPHA1, FIZ1, MORC3, NUAK2, FAM135A, UNC80, CRPPA, HDAC4, NEK6, PPP4R4, TRPM6, DLGAP5, SENP3, HSPA12A, HORMAD1, CYTL1, EPHA5, TET1, RSBN1L, BLOC1S6, TPK1, SGPP1, DLC1, VDAC1, SOWAHC, DUSP7, NRXN1, ZNF425, ATN1, CAAP1, ZER1, CDYL, ZBTB10, SUSD6, PHACTR2, ZSWIM5, RNF19A, SATB1, TRPC1, NAA50, ID2, GABRB3, ACACA, SGMS2, GRIA2, REST, DCUN1D3, DIO2, NCK2, INO80D, MAPRE1, MCAM, MAP2K4, CDK6, COPS7A, NR6A1, SMS, FOXP1, FAM20C, DSG4, MIER1, POF1B, TBX18, PCSK7, ENDOD1, GOLGA8A, MAP3K1, PCDHA3, HELZ, NRF1, SERINC5, TUSC2, BORA, ESRRG, NCOA4, ABCE1, ARID5B, COPS2, PCDHA6, RELCH, PJA2, SLC7A6, EDEM1, TDG, KDM5A, ZNF282, BLTP2, AGAP1, ATP10A, USP15, PKDCC, CHUK, PPP2R5E, CNOT7, FAM204A, HACE1, CD2AP, SLAMF1, UNC5A, DGKG, BCL11B, TNFSF9, WBP2, AUTS2, NHSL3, SV2B, KLHL23, ANKRD36B, NECAP1, TNFAIP6, GPM6A, RLF, PCMTD2, CBX8, NAMPT, PABPC5, ABCA13, MTSS1, EOMES, CNTNAP1, KCTD1, LRP8, BTAF1, PRSS35, RAB5IF, TTC9, DSCAML1, LIN7C, PITPNB, ELF5, RAI1, IGSF3, ZSWIM6, VAMP3, SENP1, TAGLN2, SNX27, SNX18, ANO3, SLK, TMEM170B, EFNA3, ZBTB22, UBXN4, LIMS1, EYA1, RADX, ZNF655, GPC6, TRPS1, CFTR, AKIRIN2, C8orf48, ATP8B2, SERAC1, OSBP, SH3RF3, MRC1, ZNF138, B3GALT2, DCUN1D4, CEP104, TIGD2, WDFY3, ZNF384, SETD7, B4GALT6, TMOD1, CABP7, PIAS2, PNRC1, MTMR9, ADCYAP1, MEGF10, PTPRB, SLU7, FBXW9, ROCK2, FAM234B, LMLN, PSME3, FNIP1, HMGB2, PHF20, HMGXB4, DLG1, SLC25A15, RABGAP1, MKRN3, IL6ST, CCDC47, ZNF493, PRKCD, MEIS2, MBNL2, CPEB3, AGPAT4, SLC25A12, TAFA1, IDE, DDX4, TMEM131L, HOXD10, STAM2, RSBN1, PDIA6, RER1, FAS, ARHGAP21, SLC25A5, RNF141, PLP2, ZNF99, NANP, IPO5, HIVEP2, NEK7, TNRC6A, ATL2, MBNL1, COL4A1, PCDHA12, AMMECR1L, ZBTB5, ERCC6, WWP1, HOXA11, MEGF9, PIM1, FNDC3B, HAND2, ZSWIM3, TRA2B, PCNX1, FEZF2, DENND5B, HLA-DOB, MYH10, ZMYND11, RPL23A, PCDH9, NLRP3, IMPG2, KIAA1549L, BCL6, ADAM18, GRAMD2B, CHAMP1, FHIP2A, RAB11FIP5, EDN1, PYHIN1, BRWD1, DOK4, PRDM11, ASXL1, PEAK1, YIPF4, CBFB, HIPK3, KDM4A, MFF, SRP72, INTS6, UBE2K, RYBP, ZBTB44, KDM2A, PDZD2, CAPRIN1, NSD1, C6orf120, PTPRK, CFL2, CDH10, MYO6, IGLON5, FOXM1, DPY19L4, DUSP8, ACER3, NASP, NAV2, DEPDC1, SGO1, PLEKHA6, SAMTOR, BMPER, LSM12, SIX4, HAPSTR1, EFNB2, NEFH, TEF, PI15, IRS2, MOB4, COL4A2, ARID1A, HNRNPU, MBNL3, ASB11, FKBP14, EFR3A, PCDH7, CSGALNACT2, RAB6A, CNPPD1, CKAP4, PPP4R3B, REEP1, SHISA3, BCLAF1, ATXN7L3B, RBM46, CNOT6L, RAB3GAP1, NUP58, SYT10, CCSER2, UBE2C, GABARAPL2, TSPAN2, VCPIP1, PCDHA1, ZNF513, NACC2, MYO1B, DLX3, TGIF1, KLHL14, TENT5A, RIOK2, MAP4K4, PAX9, FAM120A, TMEM135, MID1, ITPRID2, PCSK2, GOLPH3L, CLOCK, PCDHA13, C6orf58, PCDHA11, PDE7A, GABRA1, ETS1, SLC38A1, FAM241A, COL5A3, FAM117B, SEC24A, PRDM6, PCDHA9, PDIK1L, RUFY2, ELMOD2, ATP11C, PFKFB2, USP24, ARID1B, RAPH1, GPATCH2, PAPPA, PXYLP1, CACNA1C, STEAP2, SCAMP5, CNR1, CREB1, ZNF503, PARG, RETREG3, CYGB, RICTOR, MAGEC2, CDC14A, OSBPL3, MED12L, TWF1, STAG2, SPTSSB, KCTD20, TCF21, BNIP2, PURG, CLMP, TUBB2A, ZCCHC14, NFAT5, STX12, SRGAP2, PATJ, CNOT2, CNNM4, GADL1, ANKRD44, TLL1, SP1, PRKAA1, SNN, MAPKAP1, CRLF3, SRPRA, ELAVL4, SLC6A14, TCP11L1, LYSMD1, CSRNP3, ARFGEF3, NDFIP1, KLF11, ADAMTS17, GALNT3, ALCAM, RSF1, HSPE1, DMRTA2, GIT2, RC3H1, CELF6, ITGA6, POLE4, ILF2, EMC4, PRKAR1A, DGKB, TMEM161B, TMED7, UBALD2, SGCD, ZDHHC21, MAP1B, MSH3, EP300, TET2, ATAD1, PPCS, TMEM71, MEF2A, CCN2, ZNF654, FAM120C, TMEM86A, SESN3, PHLDB3, CACUL1, AGFG2, GRID2, TULP4, ZFR, TRIM2, ATP2B2, NXT2, OSBPL8, NOVA1, DOCK4, C1GALT1, TPPP, GNRHR, ACSL4, NUP50, RPP14, ITPRIPL2, APLP2, SLC5A8, ZNF365, SNX13, MARCKSL1, BLCAP, PKIA, RILPL2, STRN3, PER2, NDFIP2, ZNF263, EBF3, PPM1E, ACBD3, LGR4, ATRN, COL11A1, EPOR, N4BP2L1, PUM1, ANTXR2, KIAA0825, PRKAR2B, SMARCD1, MEX3B, ENTPD5, PTPRJ, CTDSPL2, USP37, APAF1, ADGRL2, ZDHHC5, CDC40, WNT16, KMT5B, AMER1, SRGAP1, ZSWIM8, DMAC1, DLG3, AQP9, SLC8A1, RASA1, EDNRB, HNF1B, PTEN, GABRG2, AIDA, REL, RIC1, NF2, NUFIP2, HIVEP1, FGL2, TSPAN12, TMEM65, SYT11, SPOPL, WDR41, CAV1, TMEM47, PLPPR4, SAMD4A, KCNH5, CITED2, SREK1, FNDC4, UBE2D1, DOT1L, KIF26A, BLOC1S5, LYPD3, MCFD2, N4BP1, NAV3, C15orf40, ITGAV, OXCT1, COLEC12, PCDH10, MEF2C, MYF5, MAGOHB, PCDH11Y, GABRG1, TTC13, UBASH3B, NRIP1, MAP6, IRAK1BP1, MYADM, RAB14, FAM135B, ARHGEF33, JADE3, FRMD6, KDM6A, XKR6, WDFY1, AR, GSK3B, ANKRD13C, CACNA1I, KCNE3, CCL7, PRRX1, RNASEL, GK5, INPP5A, MTFMT, MAGI1, PKP4, NREP, ZNF148, KIF13A, CCT6A, TRIL, GRAMD1B, ZFAND5, MYO5A, PHIP, USP53, CLVS2, PTPRO, MACIR, KAT2B, PPARGC1A, OLFM1, SLC1A1, L2HGDH, TADA1, ANKRD30B, FAT2, CEMIP2, HAS3, ACKR3, SYP, DDX3X, PITPNC1, TULP3, PLEC, RUNX2, TXLNB, CBX3, TRAM1, RPRD1A, DTX3L, CBLN1, SPIN4, PTER, TMEM108, RAB30, VPS50, LRRC1, PACSIN1, MYBL1, CENPK, PDGFRA, SGK1, CCDC126, CAT, GNAQ, SPRYD4, MAPK10, SOS1, PTP4A2, EPB41L1, SUV39H2, PPP3R1, CCNY, GNE, SSH2, ZRANB1, PPIF, ADAMTS6, TMEM178B, AHR, RGS7BP, TTYH3, TRAPPC6B, PBX1, RIPOR2, FHL2, NPAS2, NGLY1, CNEP1R1, CLCN3, TENT4A, NBEA, ATXN7, BLOC1S4, FBN1, GDAP1, SLC16A1, SLC12A2, UGP2, ST6GAL2, SGK2, ARL8A, HOXC4, STRN, SLC39A14, SIPA1L3, FGD6, ADCY9, NCKAP5, TMEM255A, FRMD5, CRIM1, MED13L, RASAL2, FRYL, NDST1, AGO3, EML5, SLC32A1, AGFG1, KAT6A, DCX, NUMB, IGSF10, MORF4L2, SLC25A27, DAAM2, SLC17A6, SMAD6, RAP2A, STXBP5, SEC24B, LRRC2, CASZ1, SBNO1, EDARADD, PAK1IP1, C3orf52, SF1, AKAP10, SLC4A7, SLC25A32, AKT3, COL21A1, PAIP1, RABL3, PPIP5K1, ST6GALNAC3, ZNF608, INSYN1, TIMM10, STARD8, PPIC, ZBTB8B, RBM41, MDM2, VAMP2, SLC7A11, SORCS3, PIK3CB, NMT1, SDE2, ROBO1, ABHD18, DIRAS2, NOX4, PIK3C2A, PLD5, MICU3, CHD6, LRP6, CIC, ARID3A, TCF7L2, STARD13, OTX1, HOXA9, PIK3CD, PLEKHG3, GTF2A1, BICDL1, FAXDC2, ZIC5, HCN1, RAP1GDS1, FGFR3, RAD51AP1, CTLA4, WASL, DCAF6, NAA15, EHF, ZC3H6, IDH1, TNFRSF1A, RBM25, VGLL3, POGLUT2, KANSL1L, B3GLCT, LPP, TEC, UQCRFS1, SOCS6, DNAH14, ANAPC10, SEMA4B, TSHZ3, ETV1, ADAMTSL3, TAGAP, SERTM1, PRKD3, C11orf24, ZNF516, GAL3ST3, SEL1L, NCOA3, SPAST, BAHCC1, ATP1B4, PANK4, GPCPD1, CHST2, CHST7, ANK3, TMEM183A, ACTBL2, PYROXD1, GRIA4, SMAD9, WEE1, NR4A3, PRNP, BDNF, GPATCH11, DNMT3A, GLS, TMEM169, ATG12, DCSTAMP, ARID4A, BTBD1, NAA25, AFF4, LAMP1, MACF1, CLDN1, TNFAIP3, GRHL3, FEZF1, JMJD1C, SLC6A6, LATS2, RGS17, TNPO1, ZNF609, IRS1, ALDH1A2, PLXNA2, SIRT1, HIPK1, CFAP97, DPP10, HMGCR, USP9X, EVI5, PPTC7, FAM131B, RAB8B, TAB3, TENT4B, PLEKHB2, SHPRH, STX16, RNF138, MAML2, RIC8B, FRMD4B, PPP4R1, CDCA4, ADCY8, CP, EN2
